Paper: PMC11101681 (part 4 of 25)
Source: Rummagene, which extracts columns of genes from supplementary tables. Genes are given as human symbols even where the study used another organism, and not in the table's order.

Column: mmc1.xlsx-PROSTAR_MCM2_HU_filter_Log2FC-Protein_Name
Genes (1890): UBAC2 FAM120A BACH2 LARS2 DHX38 CLUH CSDE1 MTHFD1 HARS1 DPH1 SMARCA2 CKB UNG VARS1 MYH10 C11orf98 PSPC1 USO1 ZNF267 VAV2 ARCN1 ACTR2 PTDSS1 GDAP1 PKM SND1 SMARCAD1 PTRH2 YME1L1 RUVBL1 EXOC6 NRDC ARF6 KPRP GAPVD1 BRD2 PSMD7 LYAR NACA NUCLEOLIN CYB5B MTDH ZMYM3 EIF5B CCT4 CKAP5 GMDS SPCS2 RPS24 SEC31A SLC35B2 PKN2 CHERP CCNT1 THOC5 CROCC SURF4 DSG1 NSF TMEM14C BCCIP EIF5A FAM162A NAA15 PABPC4 RAB35 TSR1 CFAP20 PPIL4 KMT2A CDK5 RHOA POGLUT2 MAPK1 PRKACA HMGA1 REEP5 TAF9B TRIM28 PIAS3 TMPO SUMO1 CAPZA2 PPP1R10 NME3 ZNF592 PRPSAP1 TFRC FN3KRP CMTR1 VEZF1 HK1 HSPA1A UBA2 RPS9 LUC7L3 HNRNPC GET4 PES1 EIF4G3 CLN6 SMARCA5 ACTBL2 MINPP1 EIF3M FLII EIF3B SCO2 SNAP23 PLCG1 AGK EMD VCL CHMP4B RIF1 RPL10A EZR SMC3 HADH API5 KYAT3 RPL32 TRMT1 SNRPB HNRNPA0 HSPA4L TIMM23 CKAP4 COPG2 GRSF1 FDPS DVL2 AURKA AP2M1 APOO DNAJB11 LTA4H XPO7 UQCRC2 CAD ZNF250 ITIH4 RPL19 HNRNPR LDHB RSF1 FEN1 NOL11 PRRC2C SLC3A2 TBCB BMS1 GK PMPCA SLC25A21 RBM22 PRPS1 FARP1 GFPT1 CCNB1 VAPB DIMT1 AARS1 EIF4A1 HACD3 ZNF638 SEC22B SUGP2 ABCB10 NUP85 G3BP1 FRG1 CCAR1 MTX2 PDCD5 PDCD10 USP39 CAP1 NUP98 COPB1 SLC38A10 ZBTB11 AP1M1 SERPINA6 ARL6IP5 SEPTIN9 CBR1 SLTM JUP DYNLL1 GNPDA1 ERCC4 ANAPC7 DNM2 YARS1 EML4 MICU2 RPL34 RNF113A FASN LRBA IPO7 UTP4 ATP5MG BZW1 ZNF451 TCF20 AQR PDIA4 HELLS PANK2 DDX20 MYH14 LRIF1 KPNA3 SEH1L TSFM ATP2B1 APEX1 AKR1B1 CHD8 PABPC1 RBM42 HDAC1 EIF2S2 PPAN PDLIM1 GSTK1 TARS2 PSIP1 ABR BDH2 MDN1 HIGD2A SLFN11 TALDO1 SPG11 POLR3B MTOR DDX54 NSRP1 NAA50 THG1L RPL31 RANGAP1 XPO6 ZMPSTE24 PRC1 SPAG7 TRIP13 SENP3 AP2A1 CAMLG TMCO1 NUP214 GLUD1 OCIAD2 EEF1A2 KPNB1 CCT2 SLC7A5 DNTTIP2 AIMP2 KHDRBS1 TRIM25 EMC4 MGST3 TMEM165 ZGRF1 STAG2 CDK1 PSMB1 BCS1L AP2A2 RRM1 EPRS1 SNX5 DYNC1LI1 ERMP1 COPS3 FHL1 ADCY10 TOP2B DDX39A MT-CO2 RPLP1 DDX5 ATAD3A SCAF1 GART KARS1 PRRC2B ATAD2 CSE1L RPL4 TXN SENP6 TNPO3 NOP9 NUP50 LAS1L HNRNPA2B1 MAP1B ARFGAP2 PNO1 MRPL16 LARP1 WDR75 CYB5R3 XPNPEP1 STIP1 PTCD3 POLR2B PIGR VDAC2 WDR43 SLC37A4 PAXBP1 LBR COPG1 STRBP SMCHD1 PHGDH VPS29 RPS13 AFG3L2 GLS FERMT2 NOP58 CISD1 ORC2 PCMT1 HNRNPUL1 WDHD1 RPS10 AHCYL1 NOC4L HUWE1 SSR4 FLNC WDR12 CEBPZ SCAF4 ARF3 PRPF19 PRPF6 SALL2 RBBP6 DACH1 FKBP3 SMAP1 GBE1 SNRPD2 NSUN2 YWHAE SLU7 SLC25A3 PDIA6 TPX2 ZC3H14 ORC3 DERL1 NOC3L AGPAT5 CTNNBL1 CALM2 GLE1 TMEM97 POLA1 SNTB2 PFAS NOL9 SMARCA4 EXOSC10 RNASEH2B DOLPP1 TP53 PSME2 VAT1 SCFD1 SIN3A SNRPA1 PRKAA2 RAD50 CDC37 TBL2 WBP11 PKP2 MDC1 SUPT16H DHCR7 FAM3C IARS1 MSH3 MCMBP NPM1 ENO1 DHX30 FLNA XAB2 SLC25A5 DHX8 EEF1B2 MED1 M6PR MACROH2A2 LAMP1 ATP2A2 FTSJ3 BUB3 GSK3B PIAS2 CUL4A SAP30BP MMUT RECQL NMT1 ALDH3A2 EXOC4 ACAT1 ACOT1 CAND1 PARG ATP6V1C1 XRCC6 MAPRE2 YARS2 EXOSC8 DARS2 UQCRQ ZNF318 ACAT2 DYNC1H1 PPP2R1A QTRT2 EIF3D NCKAP1 BRIX1 RBL1 AAAS RFC4 NEMF GTPBP1 DDX42 SLC19A1 NOL10 DNMT1 ALDH18A1 CWC27 LPCAT1 TP53BP1 HP1BP3 MRPS7 MDH1 NBN DDHD1 RO60 NNT TERF2 DDX24 TST PRPF3 PHF3 PAFAH1B1 HADHA ERO1A RHEB RPS6KB1 GHITM VTA1 EIF4A2 NT5C2 ARPC2 ANKRD11 DDX52 RBM4 EIF3A DCXR CCT6A DIDO1 SUMO2 MAPKAPK2 MAP4 CPSF1 HNRNPH1 ARL8A RPL27A MASTL PREX1 ZC3HAV1 SSRP1 H1-4 MRPL37 RRAGA AGO2 RPL23 CRNKL1 PITPNB NEK9 PSAT1 SPDL1 MCCC1 CYFIP1 ACTN4 SAR1A PHB2 IER3IP1 SLC2A1 DNAJC7 SAFB2 SUCLA2 EEF1E1 GBF1 RBM15 SNX27 FKBP8 IMMT TARS1 DPP9 SETD1A UBE2N PRMT1 CUL1 COIL ARHGEF2 PLAA POLR3C CTPS1 CYP51A1 MACROH2A1 LRP2 CUL4B MTA2 NIFK LRRC59 TAGLN2 NDUFS2 EIF3G PSMD1 TSLIG3A SNRPB2 MARK3 NUP93 CLINT1 RPS8 MCTS1 DDB1 POLRMT MAT2A PIK3C3 NUP160 PPP2R5E EEF2 RPL5 SART3 CBX3 S100A8 NCBP1 PICALM DCDC1 MDH2 ATP5PB MKI67 TMTC3 UTP20 MAP4K5 GPKOW EIF2B3 USP8 VPS16 RPL7A PPP1CC BZW2 SP1 COPA RPL27 EMC3 AGPS TRIM33 NUDT19 RHOG ARF4 OLA1 UBE2M CDK12 SEC61A1 RAB6A RBM26 ATP5MJ ERCC2 ESF1 ADSS2 MSH2 PYGB ERCC3 GOSR1 ANAPC5 DHX15 PAXIP1 PSME3IP1 CLTC PSMB7 KPLCE MAP1S PDCD6 REEP4 BCAP31 VTI1B DARS1 SEPTIN7 MOGS RRP1B WASHC5 NT5DC1 RRM2 TPD52L2 HSPA9 NOC2L GCLM MAGED2 RPS29 CENPC MRE11 BOD1L1 AIFM1 RUVBL2 RPL15 FUS GTF2F2 ITGB1 PGM3 UTP11 MRTO4 ETFB LGALS7 PGRMC2 CLPB PREB SLC25A40 SRSF11 AGL CDC27 RPL12 KDM4B RFC5 RALY MTHFD1L MMS19 MAZ RPS27 YBX1 ERLIN2 KDM6A NCAPD2 PTPA EIF4E2 FBL CHAF1B FIP1L1 GSR YKT6 PRPSAP2 DIAPH1 LCP1 HTATSF1 PRDX6 UBA1 FMR1 BPTF CCT7 MAP7D3 CARS2 RPS27L PSMA1 PRPF38B PYGL PCBP1 NCOR2 CHD4 MCM5 MPC2 ELP3 ELAC2 ILF2 DDX3X NUP155 CHD1L SLC27A4 CHORDC1 RPS5 PUS7 RAB34 WDR62 COPS2 ACTR10 WRNIP1 RFC1 CYC1 TRAPPC3 UTP18 VCP ZNF384 USP14 PRPF38A MTCH2 NOP56 KIF4A DHX16 TMEM33 DNAJC19 SERPINA1 SHMT2 GYS1 ASPH ASNS DERA LRRC41 PISD NASP PA2G4 KDM3B VDAC3 RPS18 ACAD9 ATP5F1C CCT5 SMC2 DCUN1D5 THRAP3 WARS1 STAT3 RAF1 SUGT1 VAMP7 PMS1 SRPRB PSMD2 HACL2 GLCE NUP153 LSM4 IPO8 ITPR3 ARGLU1 TOX4 TSN RPS26 GNAS CUL5 PLS1 PSMA7 RAB13 COG2 RPF2 NUP188 NOMO2 SETD2 ARID2 ZMYM2 H4C1 RBBP4 PSMA6 GNB1 STK38 PLK1 SRP68 NOP14 VIM HDGFL2 DBR1 ETF1 WDR36 ZFR BTAF1 DKC1 OTUB1 ACTG2 NIPSNAP2 RNF168 PGD SEC11A KRT18 CFAP91 PRKAA1 PSMB5 UBAP2L MTREX COQ8A GPATCH1 ECH1 LPCAT3 AHSA1 KIF11 CUL2 EMC1 ARF5 RBM10 HMGN2 SMG1 EIF2S1 UIMC1 HSPG2 LYPLA2 RPL26 TEX10 SMC1A SERPING1 COPS7A SORD SF3B3 RPL18 TMX1 FASTKD4 PLRG1 NSD3 CDKN2AIP COASY MAPK3 SMARCC2 DEK TTLL12 PCYOX1 GTF2I STX12 EMSY FUBP1 VPS35 RPN1 DLGAP5 MTA1 FLNB PDCD4 SEC24C SYNCRIP CCDC22 JAGN1 SCCPDH WAPL NIPSNAP1 RRBP1 RPS14 RBM14 TRMT10C SCO1 PPP1CA MBD1 MYO1C RBM39 TCOF1 YWHAZ ELMOD2 PHB1 RALA GSTZ1 LDHA ZMYM4 TUBGCP3 EIF3E DDX1 HSP90AA1 SERPINA5 BLMH CHD2 H1-0 MAPK9 HNRNPAB NFXL1 FOXP4 EIF2B2 ANXA7 KIF2C G6PD CDIPT RMC1 PINX1 CTTN SETX STAU1 ZNF518A MSN NDUFA9 AP3M1 MRPS35 S100A9 DOCK7 TM9SF3 NOP2 CLSPN PUSL1 SLC25A11 TKT NUP210 CACNA1H XRN1 DHX9 FANCI TK1 PIP PSMD3 PI4KA HNRNPK GANAB MAGT1 NAE1 CWF19L2 MLEC DHODH MED16 CZIB MTX1 PITPNA AP1B1 SF3A1 GCN1 ACLY JMJD6 VAPA ITCH COA3 PTBP2 KRI1 SRP14 SRP54 HBS1L GPD2 CSK RAB5A POLR1E LTN1 RAB7A CASP8 RPL38 CDK5RAP1 FKBP11 SERPINA3 SNX2 FARSA ARHGAP1 SLC38A2 PGAM1 H2AC20 PREP PARP1 ZFC3H1 RBM17 MTCH1 CBX1 UBR4 BLM GRHPR H1-2 ATP6V1A OPA1 ARHGDIA BRI3BP MCM7 RPS6KA1 GLO1 MARK2 AP1S1 ATP5PO IDH1 RDX POLR2E SLC25A24 PDE12 PIGK MGST1 RPL35A ECPAS FKBP4 XRCC5 MOB1B PGAM5 SKIC3 STX7 RBP4 ERH HPRT1 CP IPO9 RARS1 SRPRA HLA-A ATP6V1H EBF1 TRPS1 HMGB1 HNRNPA3 SLC25A4 DDX17 RBM28 PFKM YWHAB RPS15 MCM3 DAP3 PRAF2 POGZ DHCR24 EIF4G2 RAB8A TJP1 HCFC1 PSME3 VPS25 DDX50 ACSL3 YWHAQ PHF8 SDHA L3MBTL3 ILKAP RPS23 HSPA8 LRWD1 STAT1 EDF1 ADPGK CLIC1 ABCF1 CSTF2T ARPC1B CDK4 HK2 KMT2C OXA1L DDX47 RACK1 ZC3H11A MACF1 SMC4 A2M RAB3GAP2 ANXA5 RAB1A MYO1D ACACA UBE2S RPL13 MCM10 RAD21 YEATS2 MGA NUDC MAD2L1 RPS2 SHCBP1 CLASP1 KATNAL2 SKIC2 MSH6 DVL1 RAB1B DHRS7B RFC2 SUGP1 SFPQ MRPS2 SDE2 RCL1 AP2S1 EIF3K PPIB TLN1 ELAVL1 GMPR2 TIMM29 ZFP82 PRKCA UFL1 ZNF605 LIMA1 NOL8 ZW10 SFXN3 SF3B1 SMU1 BSG CNOT9 CDC7 ATP5F1A TAF9 UBN2 HDLBP STEEP1 RPL7L1 CNDP2 HAT1 PRMT5 RPL28 NDC1 CAMK2D EXOC2 PNP TPP2 LARP7 DIS3 VRK1 PPIA FXR2 ECI1 PUF60 RPS4X TOMM70 TMEM205 MED14 CLASP2 TAMM41 SSB ZFP1 RPS3 GNL3 C3 BYSL DPM1 PGK1 AZGP1 TYMS PPIL1 ESD WDR44 HMGB2 AP3S1 SF3A2 SEC63 GPATCH4 FBRS NAMPT ACO2 LIPA FAAP20 CHCHD2 BAZ1B ATP1B1 NARS1 PSMA4 PELP1 KDM2A RBM25 DDX31 NCOR1 EEF1G ADISSP DLD EXOSC3 DENND5B EIF2B5 EBNA1BP2 RPL17 PGM2 RPS11 PAPOLA DPP3 TAF6 PRCC S100A6 SPTBN1 RESF1 SERPINC1 CNOT1 PRKDC DNAJC2 CORO1C MRPL48 CNN3 COX15 TOE1 TIPRL STMN1 PRMT7 DDX23 CSNK1G3 CSNK2B PFKP SMAD2 TRRAP PRDX1 WDR3 SERBP1 RNF169 URB1 ATP1A1 ZNF536 HNRNPL ANXA2 PPFIA1 TPI1 NR3C1 PAICS YWHAH GAPDH RNPEP PFKL VIRMA SPAG9 BCAT2 TOMM20 THOC2 EIF2B1 TIMM44 DDRGK1 ARFGAP3 MYH9 EXOSC7 FAM50A YTHDC2 AHCY CYFIP2 PSMD6 ABCB7 IFRD2 NCSTN EDC4 DCAKD SON ATAD5 SEC23B SESN2 KRTAP16-1 RPLP0 RARS2 CCNB2 FLYWCH2 RPS25 CYCS SERPINH1 PRPF31 SMARCD2 IDE RRP1 CSNK2A2 GTF3C1 TM9SF4 FDFT1 PPP4R3A HLCS HS2ST1 HOMEZ ALDH5A1 SF3A3 NAA35 RACGAP1 OSBP HIGD1A ZNF711 NMD3 IRS4 RPA1 ZC3H18 UTP14A ISOC1 SFXN4 XPOT CISD2 SEC61B RPS7 CD2BP2 ADNP DDX18 PHKA1 PSMD8 PFN1 TXNL1 AURKB EFTUD2 ILF3 ZNF770 STT3B SPTBN2 PCNP MPDU1 AMBP GNAI3 RAB14 ACIN1 ASCC3 DEFA3 IFIT5 DDX55 GNA13 NDUFS7 MRPS21 EMC7 B2M IFRD1 POLE AP3D1 PSMC1 NXF1 SRRM1 RTF1 PIGT CBX2 SNU13 EPHX1 FAF2 SIGLEC5 ZNF512 CALML5 PABIR2 AP1G1 CNOT3 MORC3 TARDBP TNPO1 TOMM40 POLDIP3 NELFA ZBTB21 RPL29 TMEM43 EEF1A1 KIF1A BRCA1 WDR70 ANP32B POLR2A CAPN1 SNRNP200 RAB9A CASK BRD4 GNA11 PSMG2 CBS ATR FARSB CENPV ATP5F1B RCC2 NOL6 EIF3L TMEM214 WDR11 KHSRP TUBG1 GOT1 RRAGC MRPL22 XPO1 DHRS7 NAA25 TIMM50 GNPNAT1 HNRNPD ZCCHC3 GRAMD1A BTF3 CDC5L CCDC93 PALLD SNRPD3 MOV10 SDAD1 EHD4 MCM6 IRF2BP2 ALDH9A1 ANP32A CFDP1 U2AF2 RPL11 ARAF VDAC1 CYB5R1 ALDOA TMEM201 YTHDF3 TUBB HNRNPF IQGAP2 MEPCE THAP4 CPNE1 KDELR2 EIF2S3 TAOK1 RRP12 PC GTF2F1 VPS51 ARPC3 PRPF4 PRIM1 SYNGAP1 ODR4 APRT NIP7 RPRD2 NUDT21 CCT8 TBK1 CDC73 RPL37A EIF3F KPNA2 ME2 PDCD11 GTSE1 PPP2R5C ATP1B3 EMG1 PPCS ACSS1 PSMC2 AGT IGF2BP1 RPS16 CPSF7 ERCC5 KIF5B CHD6 TMX2 LARS1 SPART CANX EMC2 HSPA4 ZNF629 THUMPD1 BLVRB GGH EIF3C XPO5 TNXB POLR1A DDX27 RAB5C MRPS9 PPP5C THEM6 TCERG1 INTS12 TOMM7 CCAR2 SNRPE TGM3 PDS5A TIMM21 CKAP2 CAPN2 TMED7 GNL2 PRKAG1 NUP205 NCAPG SLC25A6 SUN1 NDUFA10 SF3B2 RAB18 MACROD1 SUPT5H CHAF1A PSMD12 H2AZ2 KPNA6 HDHD5 CSTF3 ZNF512B ZNF687 UBLCP1 CTH MBOAT7 DDOST LRPPRC VCPIP1 SNF8 SNRPC LAMTOR1 SSR1 PPP2CA TUBGCP2 PSME1 NCLN HNRNPA1 RPL36 GTF2B SRPK1 TMED9 PSMG1 EIF3H PTBP1 ACACB SRBD1 ACOT7 ABCE1 SQOR PIGS HSPH1 OSGEP PSMD4 IK MPG SYMPK EIF2A CUL3 RPL3 RDH11 EXOSC9 LEMD2 YTHDF2 JUN DDX39B RPN2 ATAD3B ATIC DDX21 ESCO2 KIFBP DVL3 CCDC134 PPAT CMSS1 HMGB3 ANKFY1 PPP2R5D PRDX2 OSBPL8 COLGALT1 SMG8 KIAA2013 UQCR10 OBI1 FLOT1 JPT1 NCAPH COX4I1 HSP90AB1 PRKCD PSAP HSPD1 PDS5B NOM1 S100A11 CWF19L1 NONO ADSL DNAJB1 TFIP11 MAP2K1 PRRC2A EBP RAN DDX56 NSUN4 RTN3 RAC1 PSMB3 GSTO1 WASHC4 GTF3C5 RPL30 ATRX RSL1D1 TWF1 HADHB ALDH2 UPF1 SLC1A5 RPL13A BCAP29 OAT NSFL1C VPS26A USP7 FAU GSK3A PRDX3 NAT10 RPAP3 NDUFS3 PTPN23 COPZ1 SFXN1 PPM1G SCYL2 POLR3A GAR1 TOP2A RCC1 SPTLC1 TUFM MATR3 TASOR PSMB2 ITIH6 ANLN COX6C CARM1 METTL1 BCLAF1 KBTBD7 HSD17B4 DDX6 GOT2 RPL6 RANBP2 SACM1L KNOP1 SUPV3L1 CHAMP1 PHAX ZSWIM9 GSTM3 CDC42 EPB41L3 H1-3 ACOT9 ZBTB10 BBX TTF2 FABP5 KDSR XRN2 NCBP3 GTF3C4 RPL14 HSD17B12 ABCF2 ABI3BP PRP4K CDCA2 RBM27 SLX4 LCLAT1 IQGAP1 STT3A ARPC4 NKRF NUF2 XPC UTP6 PAK1IP1 MRPL44 WIZ DAD1 PLD3 BROX MYBL2 LETM1 RPS15A FKBP5 TRAPPC5 SDHB PCCA SNRPD1 KNL1 TDP1 NLE1 LANCL1 GEMIN5 ALDH7A1 ALG9 CCDC47 SF3B6 IGF2BP3 HSPA5 TCP1 PUS1 SCARB1 HEATR1 CSNK1E AP3B1 NANS TFAM HPX DRG2 U2SURP RPP30 NSDHL HNRNPM LIN54 SAFB CDK9 PLS3 DNM1L KTN1 CNP UTP15 GTPBP4 ATAD1 PDCD6IP ESYT2 SPCS3 NCDN PSMD13 SLC25A1 OGDH SNX9 CKMT1A LRRC40 NT5DC2 GATAD2B LIG3 TBC1D24 NDUFA13 KRR1 COL22A1 MORC2 CHID1 RPS6 RPL21 DRG1 SPEN OCRL ELOB BSN CDK13 NSD2 FBLL1 ACTR1B POLD1 MYBBP1A ESYT1 MYO6 PPP2R2A MRPS24 TOMM34 MCM2 RPL7 ACTR1A ZRANB2 INTS1 SNW1 NHLRC2 BRIP1 PGM1 NME1-NME2 TOP1 SET CCNK WARS2 CCDC124 OXSR1 AHCTF1 GTF2A1 NPEPPS BAZ1A RPL8 MRPS27 UROD WDR46 MIF SLC25A13 OSBP2 LMAN2 ASS1 LEMD3 RTRAF RPL23A CMBL RPL9 DNAAF5 SAMM50 CTNNA1 ATP5MK REPIN1 TOMM22 TRIR VPS45 ARL1 MVP ALG5 HDAC2 GSPT1 PRIM2 UGGT1 ZNF207 TMED10 ADAR SF1 ABCD3 COXFA4 LMAN1 RPS19 POLR1B PSMD11 PIN4 IPO4 ESS2 SLC16A1 RASA1 ATXN10 HSP90B1 PAFAH1B3 SMS UBA6 TBL3 ORC4 SART1 AKR1A1 VPS36 GPHRB TMEM209 SMC5 SNRPA EIF4G1 RBMX GCLC TWF2 POLD3 UCHL5 MCM4 TXNRD1 RFC3 ACTR3 H1-10 GDI2 MAPRE1 COX7A2 IPO5 RAB10 ATP5MF EIF4A3 SEC23A FECH RRP8 TAF15 WDR18 RPS20 OSBPL11 OCIAD1 SGPL1 MAP2K3 NDUFB4 PTPN1 HM13 MB SUB1 PPP1CB DDX10 PWP2 NELFB COPB2 BLVRA DHX35 CACYBP SCAMP3 TOPBP1 PRPF8 EIF2AK2 RPL35 SFN RPL24 ETAA1 CTSC UNC45A PUM3 ADH5 UTP25 RBM12 KIF23 RPSA CAB39 RER1 DNAJC11 MARCHF5 NR2F2 BRD8 DSP TRAP1 CDC23 SHPRH POFUT1 COPS5 DDX51 GPI WRN NIPBL PTBP3 TELO2 CRKL RAB21 APBB1 CDK2 TECR SEC24A CPNE3 PHIP ELP1 CLK3 PAK4 ANXA1 PTPN11 CHTOP HNRNPU PCID2 CSNK1A1

Column: mmc1.xlsx-PROSTAR_MCM2_HU_Outlier_list-Protein_Name
Genes (21): MVP CTSC VTI1B LAMTOR1 PSMA1 COL22A1 DEFA3 FN3KRP AGT ACTBL2 C3 UPF1 FLNC POLR2E APRT VPS36 SERPING1 PABPC4 DNAJB11 KRTAP16-1 TGM3

Column: mmc2.xlsx-SAINT_NT_GINS1_vs_HEK293-Prey; mmc2.xlsx-SAINT_NT_Analysis_GINS1_vs_NLS-Prey; mmc2.xlsx-SAINT_GINS1_NT_Results_interact-Prey
Genes (847): PSMC2 PSPC1 KIF11 PSMD7 ISOC1 VPS26A RPA1 PPFIA1 OGDH EIF3H LAS1L LBR ATXN2L TMED10 TAGLN2 MOB1A LTA4H RIC8A SLC16A1 GTPBP4 PSME3 BLM COLGALT1 FASN GOT1 PARN ARPC2 VCL DRG1 NT5DC1 RBBP7 DDX21 RPS6 BRIX1 HDLBP COPS7A C1QBP ABCE1 SPTBN1 CC2D1A MSH2 PFKL GCN1 NPEPPS TBC1D24 ADSS2 HARS1 COXFA4 MDC1 RBM39 EIF3L HSPA8 MYBL2 DEK USP14 CARM1 PCCA TOMM7 IMMT ZNF605 KNL1 PAFAH1B1 NAE1 ANXA5 USP39 PKM IRS4 GIT1 TMX2 RANGAP1 RPS15A NOL8 PUS1 EIF2S3 PSMA4 EXOSC10 SHMT2 PRMT5 MTA1 CCT6A APMAP LCP1 SLC25A5 LDHA LRRC59 RPLP0 CUL5 CUL4B ISYNA1 HBS1L DDX18 TOP2A TMED9 PPP1CA SKIC3 GHITM FTSJ3 MSN RPS26 KARS1 ZC3HAV1 MAP4 TP53 UBE2N ANXA7 NHLRC2 DCD FDFT1 EIF2AK2 NOP2 HNRNPA1 DHX9 ESD RPL15 PSMD3 SLC25A4 AGPS RAB21 SPART TRIM28 KHDRBS1 S100A9 HSP90AB1 FXR2 SYNCRIP PPP2CA HNRNPR RCC2 VAT1 PRDX1 PLD3 LMAN2 U2AF2 DSG1 CYB5R3 FLNA MAP7D3 EPB41L3 ACADVL HSPBP1 TRAPPC3 PPP2R1A DARS1 HNRNPD SLC25A3 NUCLEOLIN NMT1 GOT2 COQ8A PABPC1 SSR4 PSMD8 RPS19 DDX39B EEF1B2 DDX43 CKAP4 RUVBL1 TIMM50 PIAS2 CANX PPIA EIF3B CCAR2 SMC1A TOMM40 RSL1D1 KIF5B DDHD1 NARS1 MAPK1 DNAJB1 MYO6 ZNF622 PLAA CCDC22 STX7 RPL12 XRCC5 LUC7L3 MYH14 PFAS ACLY MCM7 RNGTT VCP RAB6A RPL35A PCM1 TBC1D10B HSPA4 PFN1 ALDH18A1 GINS1 PRDX6 THAP4 NOC3L PRKAG1 CAND1 ATP5F1A WASHC5 GNL2 SEC23B PSMB2 HNRNPF DVL2 CALML5 EBP DNMT1 FDPS PCBP1 MDH2 IK RPS14 VDAC2 AMBP ATP5PB YWHAZ EIF3A PRPF38A ACOT7 SRP68 EIF4G2 KMT2D PPP1R10 XRCC6 CUL3 EIF2S1 NAA15 RPL14 RPL23A RPL5 PCDHA3 TOP2B TMEM63A COPA SMC3 RRM1 HIGD1A HNRNPK ACTR2 PFKFB3 SON PPIL1 HEATR1 SF3A1 YKT6 NCOR1 PDIA4 TAF15 GART RPS9 PRKDC CYCS RHOA PSAT1 ERCC5 ECPAS CDK5RAP1 RECQL CACYBP CCDC154 VDAC1 ETFA MDH1 GCDH RPL18A RBM27 NDUFS3 HBB FHL1 COX4I1 H1-4 GMDS PAIP1 FAM162A PSMD4 PSME1 NUFIP2 SNRPB MAPRE1 GNA13 HAUS6 EIF3K KNOP1 CTTN ATP5MK RAB5A TRAP1 COPB2 DYNLL1 PDXDC1 TYMS YTHDF2 MTHFD1 RAB14 DAD1 RPL27A SMCHD1 FANCI RPL36 CCT2 PNP HLCS RBBP4 AKAP1 SRP54 RPS4X TSN SRPRB RHEB ANXA2 RPL34 U2SURP IARS1 ACTN2 PDS5A NAP1L1 AHNAK BCAP31 PPP1CC EXOC5 RPS10 OAT SYNGAP1 PRPF6 TKT AFG3L2 IPO5 ARHGEF2 TRIM25 AIMP2 CCT7 HSD17B12 KHSRP SAP30BP SNRNP200 HSPD1 NME1-NME2 SND1 TALDO1 TOP1 ARAF RPL19 XRN1 PGK1 TARDBP NONO KBTBD7 CEP192 NME3 XPO7 TMX1 EEF1A2 HNRNPA2B1 RPL18 SET SNX27 HIRIP3 ALPK3 CDIPT PLEC CRNKL1 KRI1 MIF APBB1 POLA2 ACACA TPI1 LRIF1 MACROH2A1 SEC61A1 LIMD1 SF3B1 DYNC1H1 RPS5 KPRP PGRMC2 RPN1 CTPS1 SAR1A FBLL1 RPL13 CMYA5 SETD1A CISD1 ARF4 LDHB MYH6 RPS25 ARF5 SCO1 YWHAQ DDRGK1 L3MBTL3 RNPEP SRPK1 GSPT1 BSG PTBP1 IBTK FMR1 NUP153 DPP3 CCDC25 MPDU1 SERPINA3 KPNB1 MYH9 KPNA6 HNRNPU H4C1 DPY19L1 CNOT1 RPS27 RRP12 SRBD1 VPS35 SMARCA5 ALDOA WDR18 PGM2 EIF3C SUGP1 PC SFPQ KIFBP SF3B3 NACA PDCD6 ZFR MAD2L1 ME2 TLN1 PSMD11 DHX15 CD2BP2 AGAP3 UBA1 ERLIN2 RPL3 RPS8 PITPNB RPL32 AHCTF1 YARS1 RPL38 PLS3 RPRD2 HSPA1A GAPVD1 PHB1 APEX1 ATP5F1B SEC22B NDUFS7 ZDBF2 MRPL48 PHB2 CCT5 TXNL1 COPG2 EIF3M CCT3 SNRPD1 NCBP1 ATAD3B PSMA7 RIF1 GNAS RBM10 JUP ZC3H11A EIF4G1 RPL24 XPO5 GINS3 NPM1 PHF10 ORC3 MRE11 ATP5MG GNPDA1 MCM3 TTN SURF4 AHSA1 EIF4A3 RANBP2 CSE1L YWHAE TOPBP1 EIF3E EEF2 CLINT1 NNT ALDH3A2 LARS1 CHAMP1 TRPS1 ADSL DHX8 SNX2 RPL4 RFC3 CAPZA2 PTPA CKMT1A CYC1 RPL22 RBM25 VAPA CGN SETX DDX6 TECR GDI2 SF3A3 EIF4A1 TRIP13 RFC2 HSD17B4 SKA3 CD2AP CAP1 HSP90B1 CFAP20 STT3A PAICS MAT2A H1-2 DDX5 PFKP POLD3 PRMT1 PYGB LAMA1 DDX17 SUB1 ARCN1 ECI1 TMEM33 SIN3A LYZ NUDT21 LARP1 RPL28 CHD8 SMARCE1 IPO7 RPS16 SCAMP3 AMPD2 SDAD1 EEF1A1 ATP1A1 WDHD1 PA2G4 DIAPH1 PGAM5 ATP5MF MCM4 DVL1 NOP56 RPSA SLC25A6 KPLCE ATAD3A ARGLU1 RPL29 TCOF1 EIF3D AARS2 RPL13A ARPC3 ATP1B3 KRT18 RPL7 TUBB PES1 CDC37 SRSF11 EPRS1 CFAP91 SUGT1 CBX1 PRMT7 CHMP4B MPC2 DVL3 SEC24C VARS1 EPHX1 EMD SQSTM1 RPL10A RPL30 TBC1D15 ESF1 RRP1B NSUN4 PREX1 PALLD XPO1 CDK2 MYH10 RBMX RUVBL2 GAPDH UQCRC2 NDUFV1 IGF2BP1 TCP1 FARSB CPNE3 SLC25A1 TOMM20 RAB5C HAT1 RPL37A ILF2 TWF1 FLII MYBBP1A PDIA6 ALDH4A1 ATP5F1E GPATCH4 SEC61B MYH7B RPS3A NUP210 ATIC ELMOD2 RPL7L1 PEBP1 AARS1 ZMYM4 RBM14 PRRC2A CCT4 SF3B2 SART1 NOP58 TMPO AP1M1 ACO2 CCT8 GFPT1 CDK13 SEC63 CROCC TARS1 RPL7A RAB7A RPL31 EDC4 EIF2S2 MCCC1 DDOST ENO1 GLS COPS3 RPS27A POLR3C NOL11 HPRT1 RBSN BLVRA LRRIQ1 FEN1 PARP1 RPL11 GANAB PSMD6 LRPPRC EFTUD2 DPM1 TPX2 PUS7 ALDH7A1 CKMT2 CLTC EEF1G RAB2A API5 MTDH DARS2 TUFM NKRF EEF1E1 CASQ2 OBI1 ANO5 RPS20 H2AZ2 PDCD5 NOC2L NUDC BRI3BP ILF3 ATP2A2 GINS2 PRPS1 HNRNPM HACD3 CLUH EMG1 SLC25A12 DDX56 PSMB1 SMC4 BBX GPI BLMH HNRNPC RAB1B FBL RAC1 UBE2M AP1G1 ARF3 SUPT16H MSH6 VIM DDX42 CSTF3 RPL6 AAAS PSME2 MCM2 RPL21 HTATSF1 NSUN2 RPL17 ZGRF1 RPL9 SNRPE DSP MRTO4 HADHB WARS1 SHROOM3 BCLAF1 PRPF8 CDK1 CLIC1 SNRPD3 ATRX POLR1B PGAM1 ACTN4 TRIP11 CHD4 VRK1 KATNAL2 HSPH1 SMARCC2 NUDT19 HSPA9 PHGDH HNRNPL MT-CO2 CAD RPS11 NAMPT VDAC3 KPNA2 PCNP SSRP1 STIP1 DCDC1 SLC25A13 PSMB5 PYGL PPIB THRAP3 HSP90AA1 NUP93 PRPSAP2 FARSA NUP50 RPL8 CSTF2T RPS2 SLC25A11 SDHA MCM5 SMU1 HCFC1 MAP1B OCRL PRDX3 PGD USP9X RRM2 RPS3 HDAC2 RAN EXOSC9 GPKOW PSMC1 FLNB RPN2 SERPINA1 TOX4 IQGAP1 ASNS HK1 NASP PLOD2 TMEM97 RARS1 CISD2 FHOD3 JAGN1 UBA2 ELAVL1 SFXN1 GEMIN5 ATAD1 AHCY ANKFY1 RACK1 DNM2 WDR70 HM13 ADAR RER1 SRSF3 CKB NSF OSBP STMN1 TAF9 MTREX ELOB EIF5A NAT10 EBNA1BP2 SSB SAFB PSMD12 NSFL1C MKI67 UBAP2L CBR1

Column: mmc2.xlsx-SAINT_NT_GINS1_vs_HEK293-PreyGene; mmc2.xlsx-SAINT_NT_Analysis_GINS1_vs_NLS-PreyGene; mmc2.xlsx-SAINT_GINS1_NT_Results_interact-PreyGene
Genes (846): RPS27A SYNGAP1 ARF4 SEC24C CAPZA2 MRTO4 ALDH18A1 ACADVL ME2 TLN1 CKMT1A ORC3 UBE2N CISD1 PRDX6 USP39 SSR4 TMEM33 NUCLEOLIN DDX56 COPS3 EXOC5 CFAP20 SAR1A MYH9 LRIF1 TRAP1 NKRF ANO5 ARF5 APMAP ALDH3A2 RPL19 H2AZ2 SART1 LARS1 ISYNA1 THRAP3 SRP68 PREX1 DDX42 NAMPT STT3A IQGAP1 MCM4 RPS15A SRPRB NNT SLC25A13 TARS1 TRIM25 TOPBP1 SDAD1 SNRPB CCDC22 EIF3A PEBP1 RPL30 WARS1 RPL9 TOP2B AARS2 HSD17B4 PRKDC EXOSC10 MYBL2 ATP5F1A EIF5A SMC4 GINS2 ARGLU1 KIF11 RER1 SNX27 SUGT1 HNRNPL PSMD8 SRBD1 FDFT1 NDUFV1 PLAA RAB7A RPS8 PSMD6 ARPC3 NOP58 COPA GEMIN5 PLOD2 EEF1E1 PRPSAP2 PDXDC1 YWHAE PAFAH1B1 MCM7 RNPEP TRAPPC3 RPL23A PSMA4 TBC1D15 KATNAL2 CACYBP RRM1 AAAS FHOD3 FMR1 PSMD7 MAPRE1 ATRX NSUN2 TWF1 ANXA2 UBA1 TSN ELAVL1 TOMM20 RAN RIC8A MCM2 GHITM HAT1 SHMT2 SYNCRIP RFC3 EBP RPL36 NMT1 NHLRC2 TOP2A CNOT1 NOC2L PHB1 KHSRP BLM SEC22B H1-2 GOT1 LYZ LRRC59 GAPVD1 BLMH MYH6 SFPQ AGAP3 CD2AP MT-CO2 RNGTT PRKAG1 HIRIP3 SERPINA1 RPL31 EPHX1 CYB5R3 SDHA XPO7 YKT6 RAB6A SLC16A1 NASP HNRNPC ATP2A2 SNX2 PRMT5 RECQL DARS2 SMC1A UQCRC2 TMED10 DSP RAC1 PGM2 SNRPD1 SFXN1 XRN1 SLC25A11 FANCI ANXA7 RPS26 RPN1 TALDO1 CTPS1 YTHDF2 CALML5 VAPA KIFBP XRCC6 NUP210 PAICS GPI EIF4A3 SRP54 YARS1 EMG1 IGF2BP1 CSTF3 SAFB RPL12 VCP PPP1CA ATP5MF XPO1 RPS14 GINS1 BLVRA EEF2 RBM39 CLUH TMX2 MOB1A ECI1 ELOB VDAC3 IBTK WASHC5 RHOA RUVBL1 PHB2 CKB DDX17 HBS1L EIF3L IPO7 PRPF8 PYGL TCOF1 NPM1 OGDH IMMT RPL5 COLGALT1 NOL11 ATAD3A MYO6 CAP1 RBBP7 XRCC5 ARCN1 GFPT1 MRPL48 OAT DSG1 EIF4A1 ATP5PB CHD4 RBM14 RPL35A CCT3 PSMD3 ALDH7A1 EIF3M SRPK1 PSMB1 NACA TOP1 HSPA9 MTDH PALLD RPL11 ARHGEF2 NT5DC1 TMX1 RAB5A PRPF38A AGPS HNRNPU CGN COPG2 JUP HNRNPF PYGB RFC2 VPS26A TOMM7 EFTUD2 CFAP91 MAP7D3 ZNF605 PCNP CLINT1 USP9X HSPH1 AMPD2 SETX NPEPPS RPS3A GTPBP4 FBL TUFM GNL2 RPL7A ERLIN2 COPB2 DVL3 RPL21 GNA13 RPL18 HIGD1A SUPT16H NSUN4 GAPDH PDCD5 AKAP1 SNRNP200 RBM27 COQ8A RPL22 IARS1 CUL5 CHMP4B RANGAP1 LAS1L PRPS1 DCDC1 GINS3 EEF1B2 CSE1L TMEM63A OSBP PSMD4 RPL32 AHSA1 PSMD12 EEF1A1 RPL7 DPY19L1 CCT4 RSL1D1 ZMYM4 NUFIP2 SNRPE RPS27 U2AF2 ATP5F1E MSH6 CUL4B KPNB1 PSMB5 ENO1 FTSJ3 SUGP1 CKAP4 HNRNPK TTN MPDU1 PDIA4 PPFIA1 PC FEN1 RPS2 SF3B2 ILF3 NUDT19 BSG LMAN2 HACD3 SRSF3 SEC61B HCFC1 CAD RPS3 CCDC154 JAGN1 ARPC2 APEX1 ATIC RPL34 TMPO TRIM28 RPL29 STMN1 HNRNPA1 TRIP11 SPTBN1 CDK5RAP1 TMED9 RUVBL2 GCDH PPP2R1A GPKOW MTA1 PKM NAT10 PRDX1 CYC1 DYNLL1 DHX15 TIMM50 PUS1 DHX9 ECPAS RAB21 PAIP1 DRG1 RPL17 SMU1 NAP1L1 KBTBD7 HSPD1 RPL3 FHL1 PLD3 TPI1 HNRNPM PCM1 VPS35 UBAP2L VARS1 PGAM1 SND1 NOC3L POLR3C ACTN4 RPS10 GART GIT1 HSP90B1 CLIC1 ZNF622 SCAMP3 ACO2 AHCTF1 SMARCE1 EEF1G HSD17B12 SCO1 SON EIF3C XPO5 ANKFY1 RPS6 KRI1 ATP1B3 ATAD3B YWHAQ EIF3D DAD1 PSMC1 KNOP1 CCDC25 PSMC2 NUP93 LIMD1 HSPA8 CAND1 SLC25A5 PSMD11 ILF2 PRMT7 SETD1A DDRGK1 NAE1 SLC25A1 MYBBP1A PARN MCCC1 CHD8 ZDBF2 PFKP SLC25A12 SNRPD3 DPP3 AHCY PLS3 PFKFB3 UBE2M EIF3H NSF NOL8 WDR18 PPIB MPC2 PDCD6 NSFL1C FBLL1 CBR1 SURF4 HSP90AA1 RPS5 ANXA5 EIF4G2 FASN GPATCH4 PSME1 EIF4G1 MSH2 RPL6 ACLY HARS1 PSME2 DDX18 TRIP13 ALPK3 CD2BP2 SMCHD1 PRDX3 RPSA TBC1D24 CCAR2 RPL14 LRRIQ1 RBSN TOX4 NAA15 H4C1 NUDT21 NOP56 DDOST HM13 PARP1 PDIA6 GANAB MAT2A U2SURP KIF5B PPP2CA COPS7A SF3B1 POLD3 SLC25A6 PNP GMDS RPS11 CBX1 ATP5MG HSPBP1 MRE11 FXR2 PFKL ALDH4A1 CROCC SAP30BP HK1 AP1M1 DNAJB1 DVL2 PSMB2 CYCS KPNA2 COX4I1 TAGLN2 CCT8 PDS5A NDUFS7 HNRNPR TXNL1 EEF1A2 SEC23B HBB LARP1 USP14 PLEC MDC1 CDC37 EXOSC9 FLNA RPN2 RAB1B RCC2 BBX YWHAZ KPLCE FDPS DDX39B NONO VAT1 AHNAK DNM2 NOP2 RBM25 PRRC2A SKIC3 LCP1 DIAPH1 SF3B3 EBNA1BP2 SRSF11 DDX6 PSMA7 PPP1R10 DEK H1-4 MAPK1 RPL27A HNRNPA2B1 DDX21 RPA1 SEC61A1 ETFA RPL8 THAP4 ERCC5 SQSTM1 PPIL1 ESD NDUFS3 TECR WDR70 RPL7L1 HNRNPD RPL4 KMT2D RPS25 UBA2 PRPF6 FLII STX7 CKMT2 MACROH2A1 MYH10 FAM162A PGK1 MYH14 ISOC1 VDAC2 NUDC VCL SSB SF3A1 MTREX SHROOM3 EIF3B BRI3BP BCAP31 RRP12 BCLAF1 DPM1 RPL13 ACTR2 RIF1 PES1 TYMS CDK13 HADHB RPL15 GCN1 EPB41L3 PFN1 CEP192 HDLBP RPL18A POLA2 HAUS6 PPP1CC GNAS MAP1B RHEB CARM1 ATAD1 L3MBTL3 KRT18 CDK2 MIF PTBP1 SMARCC2 ATP1A1 SUB1 PHGDH DHX8 DNMT1 ADAR TOMM40 CCT2 ARAF ALDOA VDAC1 SEC63 C1QBP RAB5C SET ACOT7 SF3A3 CCT7 SPART HTATSF1 EIF3K FARSA AARS1 ASNS RRM2 HDAC2 MTHFD1 MDH1 TUBB SLC25A4 RPLP0 FLNB PABPC1 ADSS2 TRPS1 ATXN2L RACK1 KPNA6 CLTC MKI67 MSN RPL13A SKA3 RBM10 NCOR1 SMC3 DYNC1H1 ATP5MK SERPINA3 ESF1 MAP4 EIF2S3 CISD2 PFAS HSP90AB1 RPL28 ZGRF1 TAF15 KPRP NUP50 ACACA EIF2S2 HPRT1 RBBP4 RAB14 KNL1 LRPPRC STIP1 DVL1 MYH7B RARS1 RPL38 PPIA LDHB AFG3L2 RPS9 EPRS1 RPRD2 LBR ADSL CCT5 ABCE1 GNPDA1 RPL24 CSTF2T SMARCA5 TPX2 KARS1 AP1G1 AMBP NUP153 COXFA4 NARS1 RPS4X ATP5F1B TKT GDI2 IK RPS16 S100A9 RANBP2 AIMP2 GLS NME3 PSME3 PCBP1 POLR1B HSPA4 RPS20 MDH2 ZFR RPL37A RAB2A CHAMP1 TBC1D10B CDK1 PCCA API5 PHF10 NCBP1 PIAS2 IRS4 TARDBP DDHD1 DARS1 OBI1 TMEM97 CRNKL1 MCM3 OCRL ARF3 SLC25A3 ZC3HAV1 GSPT1 PGRMC2 RPS19 EDC4 VRK1 PGAM5 PSAT1 PTPA PITPNB PRMT1 EIF3E LTA4H CTTN BRIX1 PA2G4 SSRP1 TCP1 EMD ACTN2 CPNE3 SIN3A IPO5 DCD TP53 PGD FARSB CUL3 DDX5 PSPC1 TAF9 LAMA1 MAD2L1 PUS7 GOT2 LDHA CDIPT LUC7L3 HLCS APBB1 EIF2AK2 RBMX HEATR1 HSPA1A DDX43 EIF2S1 CASQ2 RRP1B WDHD1 CCT6A CC2D1A VIM ELMOD2 PCDHA3 RPL10A ZC3H11A CANX MCM5 CMYA5 KHDRBS1

Column: mmc2.xlsx-SAINT_NT_Analysis_GINS1_vs_GFP-Prey
Genes (873): LUC7L3 SUGT1 EIF3E RPS2 SEC24C RRP1B SLC25A1 RPL10A CD2AP MYO6 EIF2AK2 DYNLL1 APEX1 PRKAG1 RPS5 PCBP2 RPL7L1 COPB2 ATP2A2 RPL35A WASHC5 MAD2L1 AHCY SMARCA5 YWHAZ FMR1 CPNE3 SAFB2 ISYNA1 PPP1R9A NAT10 DDX17 MPDU1 SRP54 NOP58 PSMC2 RPS20 NONO API5 RPL29 RCC2 SURF4 RPL18A LARS1 MAP4 COPG2 TOP2B PDCD5 EMD TUBB NHLRC2 SDAD1 RPL19 CTTN TOPBP1 ENO1 NUP210 SMC2 HNRNPL SNX27 CMYA5 OBI1 TMEM33 PCNP NSFL1C CSNK2A1 GPI MCM4 DHX8 SLC25A12 BSG AIMP2 EPHX1 ORC3 EIF4A3 NCAPD2 ANXA7 NUDT21 EEF1E1 SF3B2 ATIC EIF3H CKMT2 MT-CO2 COXFA4 DIAPH1 DYNC2H1 ERCC5 ATG2B MTHFD1 ADSL CLUH PYGB RRM1 SKIC3 VAPA ABCC5 NOL11 TOP2A EIF3L PYGL RPS8 DHX9 RPL27A ROCK1 DDX39B MAPK1 LDHA PRPS1 EEF1B2 CDK1 PGAM5 KRT18 MDH1 ANKRD26 WDR18 CLINT1 NAP1L1 BLM MYH7 RAP1B RPL32 MDH2 RTN4 VRK1 CLIC1 CARM1 ZGRF1 NUP214 PSMD7 ARPC3 SUMO2 EIF3K CDC37 RBM39 CCDC22 DDHD1 EXOSC9 RAN HBB SCAMP3 COPS7A NUP93 NASP SF3B3 GLS POLD3 PLD3 RPL31 PC MDC1 EIF4G2 GNPDA1 LIG3 HSPA4 LIMD1 ANXA5 VDAC1 EIF5A USP14 AP1M1 ATP5MG ESD STK33 EBNA1BP2 SND1 DCHS1 SRPK1 RPL30 EFTUD2 PSMC1 CEP350 PPIL1 CHD4 FANCI ATAD3A TAOK1 VAT1 SRPRB ACADVL PPP2CA NME1-NME2 KHSRP CDK5RAP1 GIT1 JUP TALDO1 PREX1 PSME2 PRKDC RPL4 DNM2 HM13 NEK1 TKT PGRMC2 LAS1L ACLY ADSS2 FDFT1 PCBP1 GAPDH MAST2 EIF2S3 KPRP PTBP1 DVL3 MYH14 CLTC AKAP1 SF3B1 MAP7D3 NAA15 ATP5F1B THRAP3 EIF3M CISD2 FLII TBC1D10B TBC1D15 SCO1 SF3A1 RAC1 EXOSC10 HAT1 LRIF1 TRIM28 TCOF1 TRIP11 AFG3L2 SDHA RPS27 ATXN2L GCN1 RNGTT U2SURP RPL15 CD2BP2 KRI1 HAUS6 NSUN4 PSMA7 SRP68 DYNC1H1 TTN PIAS2 KARS1 OCRL OSBP H1-4 NOP2 PPP2R2A GINS3 PAIP1 TWF1 DNPEP MYBBP1A SMC3 BRIX1 SMU1 ESF1 CHMP4B AHCTF1 RPS15A RSL1D1 PSMD4 LIG1 PAFAH1B1 RIF1 MAGOHB FXR2 GINS2 RAB1B ARCN1 CCT7 PSMD8 EEF1G AGTPBP1 INTU CYB5R3 HSPH1 NUDC EIF3C KPNB1 EXOC4 SF3A3 CKMT1A EIF4ENIF1 DPYSL5 NNT HSP90AB1 ME2 RPL3 NUDT19 PDIA4 CDK2 PRPSAP2 BLMH IRS4 NUCLEOLIN ANKFY1 RPLP1 PEBP1 DEK HIGD1A ARF5 SNRNP200 KPNA6 PSMB2 TP53BP2 RECQL LAMA2 RBSN SRSF3 RHOA FASN FTSJ3 RBM27 JAGN1 DDX56 ZNF622 NBAS ACO2 CASQ2 VPS26A CCT4 IPO7 SPART SHTN1 DDX42 DPM1 DHX15 HSP90B1 CFAP91 RPS6KA3 VDAC3 NDUFS7 RPL18 SERPINA3 TNRC6A HNRNPA2B1 KIF11 ARHGEF2 GPATCH4 CKAP4 NOC3L RPL12 RAB7A MRTO4 ACSL3 YARS1 RAB21 NAMPT ATP5MK SKA3 RPS25 SNAP23 RPA2 GEMIN5 VCL PDS5A TPP2 CEP192 ANXA2 PPIB NARS1 MTDH RPS3A SHMT2 GPKOW ZMYM4 SFXN4 AHSA1 BRI3BP RPL13A CUL3 TMEM97 RPL11 AARS2 OAT TOMM20 PGM2 EIF3A TECR NPM1 PSMB5 SUB1 SLC25A3 LMAN2 ACACA IMMT SLC25A5 ALDOA RPL13 AMPD2 SYNGAP1 SAFB PHB2 DRG1 CDIPT IK NPEPPS CAP1 DAD1 HNRNPM ABTB2 SEC22B SSR4 PFKL SMCHD1 MPC2 HCFC1 RPL22 SLC25A11 CKB CHAMP1 STX7 CUL2 CADPS2 CBR1 RPS14 NACA ZSWIM8 PSME1 GNA11 DDX5 RPS6 PSMA4 RBMX H1-2 CCT3 NME3 CDC73 TUFM FHL1 ABCF1 SLC25A4 USP47 GOT1 ATP5PB MTA1 VDAC2 RHEB RFC3 PSAT1 HNRNPC HPRT1 CYCS GMDS MCM7 EIF2S2 BLTP3A OGDH C1QBP FBL CTPS1 PLS3 RPS4X SERPINA1 HSPBP1 AARS1 ECPAS RPLP0 SNRPD1 VPS35 GART GTPBP4 CFAP99 IARS1 RPL9 ATP5MF SNRPD3 CYC1 ACTN4 SEC61A1 RAB11B ELOB ACOT7 SETX DVL2 RPL17 ARGLU1 PSMD13 RUVBL1 CCT6A PSME3 ARPC2 PTPA TPX2 MSN MATR3 DST PFKM XPO1 PHGDH KNOP1 HLCS ZC3H11A YWHAQ DNAH11 ELMOD2 SFXN1 CISD1 DARS1 ANO5 PLEC STMN1 YWHAE PLOD2 DDX18 LDHB PRPF6 DDX6 COPA MYH6 RUVBL2 EEF2 PPP6C PCCA DDRGK1 NMT1 CALML5 PRDX3 REEP5 RPL24 FUS AMBP EMG1 LRRC59 VARS1 TSN ADAR RPL8 PFN1 KNL1 ECI1 NOC2L ZFR EPRS1 ASS1 SMARCE1 TAGLN2 WDR70 RPS3 TIMM50 TOX4 TMED9 FAM162A SMC4 IFT74 PSMD11 RPL23A PGK1 UBA2 THUMPD3 HEATR1 PSMD6 RACK1 USP39 MKI67 NCOR1 RPS19 PHB1 RPL28 RPN2 EPHB3 ABI3BP SAR1A PAICS COPS3 RRP12 RPS27A U2AF2 SEC63 RAB14 XPO5 GNL2 TARS1 TYMS MARK2 PNP DPP3 EEF1A1 ATP1A1 CCT8 FLNA HTATSF1 RANBP2 RBM25 AHNAK SLC16A1 SART1 EIF2S1 DNAH3 EXOC5 EDC4 KHDRBS1 BZW1 RARS1 AHCYL1 LYZ LCP1 CSTF3 DHCR7 DVL1 EEF1A2 POLA2 CACYBP MYH10 IDH1 TCP1 WDHD1 NOL8 GDI2 SRBD1 RPL6 PPP1CA AP2M1 CGN ZDBF2 STIP1 SFPQ PSMD12 LARP1 RAB5A SLC25A13 RPL37A CNN3 NOP56 RER1 NUFIP2 CNOT1 PSMD3 NSF SIPA1L2 MSH6 RAB2A ETF1 PPP1CC HSPD1 GFPT1 TASOR2 H4C1 GHITM APC PRPF8 ALDH18A1 RPSA CROCC ABCF2 MACROH2A1 RNPEP RPN1 HSP90AA1 PALLD S100A9 PSPC1 HSPA1A RPL5 ABCE1 ATP1B3 ALDH3A2 NUP153 RANGAP1 PLAA TRIP13 PES1 HSPA4L RAB5C TXNL1 EIF4A1 SYNE2 YTHDF2 FEN1 MCCC1 PRMT1 ACOT9 ILF3 TNXB TAF9 ELAVL1 SNX9 HNRNPU CANX PRMT7 VCP SNX5 TOP1 XRCC6 PARVA SLC25A6 CAD RPL7 SNRPE MAT2A AGPS ILF2 KIF5B TP53 ARF4 ZFHX3 PGAM1 HARS1 XRN1 SEC61B ASNS ARPC4 GOLGA3 MCM3 XPO7 RPS16 BCLAF1 TMX2 UQCRC2 PDCD6 PSMB1 NUP50 SUPT16H AAR2 RPL14 IQGAP1 GANAB RPS9 AAAS HDAC2 GINS1 EIF3B AP1G1 NKRF PTPMT1 L3MBTL3 PRDX6 TMED10 SYNCRIP PGD KPNA2 UBA1 ISOC1 CUL4B STT3A PITPNB EFCAB6 SNRPB CUL5 LRPPRC DNMT1 KIFBP TRIM25 NSUN2 RBBP4 EPB41 COQ8A ALDH7A1 CCT5 TRAPPC3 PPIA GNA13 MAP1B CCAR2 LTA4H COX4I1 SAP30BP GNAS DDX3X SHROOM3 CHORDC1 TLN1 XIRP2 HSD17B12 PPP2R1A CFAP20 DDX21 CBX1 RIC8A SETD1A APBB1 PFKP PARP1 STAT1 RRM2 CC2D1A ERLIN1 FLNB SET FDPS MAPRE1 TMPO CUL1 RPS29 EIF3D DDOST SSRP1 RPL34 HNRNPK NDUFS3 GOT2 MYH9 RPL38 H2AZ2 HNRNPR EBP CRNKL1 RBBP7 CSE1L SNX1 NDUFB5 PRPF38A MCM2 ACTN2 CAPZA2 PA2G4 RPS11 ATP5F1A SON ARAF DSP SRSF11 UBE2M CAND1 ATAD1 HACD3 COLGALT1 PKM DNAJB1 VIM SMARCC2 RPL21 FARSB PRMT5 CCT2 ACTR2 PDIA6 PFAS RPS18 PIH1D1 TRAP1 HDLBP NCBP1 HSPA8 LBR NDUFV1 XRCC5 B2M MCM5 FARSA GBE1 RPA1 WARS1 RPL36 HNRNPF HIRIP3 SEC23B IGF2BP1 PARN RILPL1 RPL7A PRDX1 CCDC25 TMX1 RNF213 TOMM40 MRE11 BCAP31 NFKBIE IPO5 ARF3 MYBL2 TPI1 DSG1 HNRNPA1 RPS26 DARS2 RAB6A
